Paper: PMC12905274
Gene lists read by software from the paper's tables and supplementary files (Rummagene). Names were converted to human gene symbols, whatever the organism studied; row order is not kept.

Column: 41598_2026_Article_37267.nxml-Table_1-Genes
Genes (8): ADGRE1, CD68, GAPDH, IL10, IL6, IL6R, MRC1, NGF
